Paper: PMC9363637
Source: Rummagene, which extracts columns of genes from supplementary tables. Genes are given as human symbols even where the study used another organism, and not in the table's order.

Column: Table_2.xlsx-DEGs_in_YY_vs_WW-Unnamed_1
Caption: WY vs. YY, 246 in YW vs. WW and 68 YW vs. YY ( **Supplementary Table S2**)  The results of differentially expressed lncRNAs and differentially expressed genes in different groups  Click here for additional data file
Genes (1125): BST1, KCNIP2, COL8A1, RUNX1, PLTP, PKIB, C12orf75, ARHGEF28, SNTA1, MT3, FRMD5, NFATC1, G0S2, SEMA4G, CCDC14, GRHPR, CRISPLD2, USP2, GPR34, LY86, SYT6, PTPRZ1, TVP23A, ACTN2, CCDC102B, MGAT4D, GFRA4, B3GALT2, NR4A3, LGSN, MYO5C, MKX, COL14A1, OLFML3, SGCG, ERG, HAPLN1, DDR2, DIPK1A, DNAJB5, HOXB7, CORO1C, SMC1B, CCDC174, NCF4, ATP2B1, RGL1, FLRT2, FNBP1, PXDN, NIBAN1, KCNE3, AKR1B10, DYNLT2, HOXA2, COL4A2, TLR7, DHFR, TNC, JAKMIP1, KLHL32, AEBP1, ICOSLG, LYPD6B, SLC6A17, CSF2RA, ITGB2, TINAGL1, FER, ZCCHC24, TMEM61, CAMK2B, TF, RCAN1, COL6A1, FXYD6, CDHR1, SACS, MICAL1, MEOX2, CLSTN3, PDE5A, MAN1A1, IL13RA2, FMOD, B3GNT9, PLOD2, PDGFD, LASP1, C4A, ADAMTS6, ST8SIA5, CAV1, HEPH, KCNQ5, ENTREP1, CORO6, COL5A1, LMOD1, ACVRL1, RGS14, DBNDD2, VGLL3, RASL10B, SLC2A9, ARPC1B, CCM2L, FRMD6, GSTA3, FAM124A, PI15, FGF12, NEURL1, NID1, SEMA3G, TARP, SAMSN1, DLGAP2, MEIS2, CCL19, APOLD1, SLC38A1, HRH1, SYBU, CPN1, FANCB, TRHDE, NCKAP1L, CCDC80, RAP1GDS1, SCUBE2, GPR20, GYPC, FAM177A1, RET, PLEK2, CPQ, NPL, FLRT3, STX7, FNDC1, CHSY1, LAMB3, GPM6B, DMTN, PTCH2, ARHGEF26, ASPHD2, KCNG2, NPTX1, MAMDC2, EFCAB7, WIPF1, FHL2, TAL1, FAS, ARSJ, KIT, CALCA, VIPR2, PDLIM7, SVOPL, TIMD4, CAB39L, WNT10A, SGCE, TDRD9, TENM4, GAS2L1, F3, POU2F3, CAVIN1, MFAP2, SLC16A7, CD99, TUFT1, HGFAC, CERCAM, MEP1A, RIPK1, PRKAR2B, CEBPB, FOXO6, PRSS35, LSAMP, ANOS1, KREMEN1, CYP4V2, LTBP2, BICD1, TAGLN, GLT8D2, LCAT, SLC39A8, ACTA1, ANK2, SYNM, GDF10, TCFL5, CDK6, STAC, INPP5D, CYP17A1, CACNA1D, NT5C2, IL18R1, TDRD12, RPS15, GRXCR2, DNAI7, VWC2, CACNA2D1, KCNJ15, HK2, SYNPO2, FAM107B, LOXL1, ASZ1, SGCB, C21orf58, MTFP1, TENT5A, PCP4, GATA5, REN, ADAMTS15, CADM2, MB, LYN, FAM20A, F8, ALOX5AP, GLI2, GRN, NUFIP1, TOX, NR2F1, HOXA5, LRRC15, RRBP1, EVA1B, ONECUT3, TREM2, CKAP4, TPM4, ENDOD1, CD1B, TNFSF11, PODXL, KCNK1, COL8A2, CALHM5, APLNR, NPTXR, SLCO2B1, RARRES1, PLEKHO1, FN1, TES, CAV2, AFAP1, SELENOM, LGI3, RTKN, EIF4E1B, EXOC3L1, SOCS3, ZFHX4, IFI30, CDH19, ESM1, FBLN1, CAMK1D, EEF1D, FMNL1, CDKN2C, PCDH10, SERTAD4, IFT57, MYCT1, FGR, AMY2A, PDE9A, MUSTN1, MTHFD1L, DAP, GATA2, HTRA1, HEBP2, CPNE8, PGM5, APOA1, CHGB, HS3ST3A1, CRISPLD1, GALR1, LZTS3, C3orf18, RRS1, LCP2, CD36, LTBP1, TNN, CNKSR2, RGS2, PRR5, COL20A1, KLHDC8B, ACP5, GGH, CSRP2, CCN3, KANK3, IRAK1BP1, P2RY8, CBLN1, CMKLR1, COL1A2, LMNA, ALCAM, PTGER4, CYTH4, PTH2R, MATN2, ANXA1, TLR4, LYG2, LAMB1, ANKRD33, VSTM2L, LY75, HEPHL1, COL9A1, ACTA2, FTH1, SFRP5, CHRD, F2R, SSPN, IGF1, TRPS1, TMEM268, RGS19, PODN, HOXA4, C1S, FRZB, COL4A1, MYLK, SPOCK1, TFCP2L1, MOCOS, ATOH8, KRT23, HSPB1, CIDEC, RIMS4, TXN, HIC1, SREBF1, SLC27A3, IGFBP7, KCNAB2, ROR1, SEC24D, PIEZO2, DNAJC28, LIMS2, ASS1, GANC, IL33R, PLA2G12A, CD83, VNN1, RNASE6, NCAM1, RPL37, ZNF521, MYOD1, SNRNP48, KCNH2, TSKU, COXFA4L3, DPYSL3, MDFI, GJA5, EPHB3, HECA, KLF10, MST1, CPZ, GPX7, SLC15A5, PTGER3, NMRK2, CCR2, SGPP2, GSC, PARVG, MMP9, MAST3, TGFB3, BCL2A1, STS, ETNPPL, ADH6, ANGPT2, NTRK2, MDGA1, CLDN2, LDLRAD4, SLC46A2, MBNL2, SLC6A6, SYTL3, HNMT, SH2D4B, GDA, ATP10D, SORCS2, C3AR1, HES6, RGS7BP, C1QTNF5, LPP, TPO, C1QB, TNFRSF6B, ASB9, EXOC1L, XDH, ADGRG6, CAP2, MYO1B, MBNL1, MYOCD, ITPR2, ADGRF5, BMPER, IFITM5, PLCXD1, TSPAN31, CYSLTR1, SHE, KCTD15, RHOG, ANXA5, RAI14, SLIT1, NICOL1, FGL2, P4HA3, NTM, PCSK1, CRYM, PTGDS, SERPINB10, SLC16A12, CSRP1, SLC6A9, ARAP3, FILIP1, ANKIB1, HPGDS, ZHX1, ARSI, ADAMTS19, PPIC, UST, LRRC75A, ITGB5, MMP28, KCTD8, HEG1, GNAQ, VIT, VEGFD, CCN4, MYPN, PLCB4, KCNE2, ADI1, ODF2L, PLAC8L1, RAB26, C1R, KRT7, AQP1, METTL24, PTCHD1, OPRL1, DRD4, ACKR4, PLSCR5, NACA, IL2RG, RHOB, WFDC1, CSF1, ADIPOQ, CREB3L1, KCNQ3, BNC2, SLC24A3, GAB2, DBN1, LRP1, TAPBP, HOXC9, CEP55, COL5A2, CDK2AP1, FCER1G, SELENBP1, RELN, DOCK11, SEMA6B, IL17RD, IFIT5, TUBA1C, TGFB1, SLC38A4, METRN, KCNMA1, F5, BMP7, VWA1, TRIM9, PPP1R9A, ADAP2, FSTL1, ECM2, GABRG1, R3HDML, SAMD4A, SKAP1, PDE1C, FLNA, PLPP4, UAP1L1, FAM20C, CDH11, COL2A1, CD44, SUB1, TMEM35A, AMIGO2, TMEM204, SORBS1, CISH, SMOC1, ADH1C, ENTPD2, KCNE4, OGN, VRTN, C1QA, MEF2C, ANGPTL5, KCNH5, SULF1, SLC9A9, GRIN3A, ASIC4, FYN, TERF1, OSR1, POGLUT3, TMEM200B, HS3ST1, LAMA4, SCARF2, IQSEC3, CCNY, TCN2, FZD10, GCH1, WDR1, TNS1, PECAM1, ASPN, IL11RA, PDLIM5, CP, CTSS, TNFAIP2, GHR, ATP7B, ACSS1, LCP1, CD248, POSTN, HIPK2, ADGRL4, PLCD1, ADAMTS1, EGR1, COL1A1, SLC9A5, ELF3, LOXL3, NREP, CDS1, COL12A1, GJC2, TPM1, MAOA, PRCP, DSCAM, PTEN, ZSWIM5, S100A11, MYL9, MYH11, FABP4, MATN3, GPD1L, GLRX, MID1, GLIPR2, CMIP, NTNG1, PTPN6, STC2, CD38, IRF1, FBN2, CREB5, HOXC8, TRADD, KIAA1755, SUSD4, CLIC4, BCO1, NFKBIZ, TTLL7, SVEP1, ATF3, MOB3C, PLEKHA3, CDC42EP3, KCNJ2, ARX, PTPRQ, MMP16, ALX4, KCNK3, CYYR1, TFPI2, S100A6, CYFIP2, LOXL2, DIPK2B, THRB, ENG, CAMK2N2, PDLIM3, KLF12, IRAG1, BLVRA, CTSK, KCNB2, XPA, NINJ1, SLC8A1, DYSF, ITSN1, LMX1B, VWF, TUB, TCIM, PEAK1, RAB7B, ARHGAP31, SYNGR3, GNG4, PKDCC, NMNAT3, KDELR3, SHISA4, ENPP3, S100A16, PTAFR, HENMT1, ELN, DAB1, C7, NR2F2, RUNX1T1, KLF2, TBX21, SERPINF2, ADCY6, CXCL14, ASB2, SMTN, APH1A, PDE6B, STAB1, PID1, PDZRN3, TPPP3, CNTN1, CNIH3, THBS2, SFXN3, COL18A1, RGS10, RGS5, RHOH, IGDCC3, SST, IGSF6, HOXA9, RNF150, CMKLR2, PKP1, DOK4, CD40, TENT5D, ERBIN, TEK, ARSH, SEMA3C, RASA4B, CA4, LY96, HSPG2, CACNA1C, OXCT1, SYNPO, LGI1, SLC38A2, PLXNA4, CAPN2, ACTG2, SFTPC, ZNRF3, NAALAD2, CDH20, SCARA5, FAM131B, PLCD3, ZFPM2, FBLN2, HCLS1, TNFRSF1A, CBFA2T3, TLCD2, ZP1, PRRX2, ITGAV, LDB2, THSD4, SLC16A6, GRM4, PLA1A, PCDHGC3, SERPINH1, MXD4, CDH13, AGTR1, GRIN2A, ETV6, S100A10, VWA2, DES, MMP10, HOXB9, TMEM86A, JMJD7, ANPEP, DPP4, ALDH1L2, GSN, CSF3R, NHSL2, EDA2R, FZD2, BOC, CMPK2, TSPAN1, EDAR, MGLL, FOXF1, FHL3, CDC20B, HOXB5, P2RX1, TMEM119, PTPRC, HAS2, FOXG1, ANGPTL2, MRC2, RASL11A, GPRIN3, CUX1, C3orf52, TBX4, GNAI1, SLC4A2, EBF4, CCR5, MEIOC, ZBTB37, FHL5, CTXN1, GNAO1, CASP6, MEIS1, MASP2, TBX2, BRD2, IGFBP4, PALM2AKAP2, ANTXR2, SLIT2, SLC12A5, JCAD, JPH3, TPH2, PTBP2, FLI1, SEMA3F, RASSF2, TH, HAVCR1, COL6A3, PGR, FOXO1, CDO1, HOXB3, CAPN11, ANKS1B, MMP2, HOXA3, ACOT12, RBMS1, LURAP1L, ATP1B3, DENND2C, AMDHD1, TWF1, ADAMTS2, CDKL5, AGBL1, DGCR8, SH3BGRL, ID2, ADCYAP1R1, HSPB7, ABCC9, TRPC4, IMPA2, TAP1, COTL1, LINGO1, MFAP5, GNB3, CORIN, DGKG, ZFHX3, MSRB3, ADRB2, GALNT1, FKBP1B, RASL12, UBASH3B, SLA, TMSB4X, KCNC4, KRT18, COL6A2, HOXA6, PLEKHH2, NFIC, F2RL2, RPS2, NCS1, F13A1, RSPO3, PRLHR, ADAMTSL2, RGS7, CAMK2D, GLB1L, CD300LG, HOXB6, TAGLN2, PIK3R1, MICALL1, IFI27L2, GPR183, CNN1, FAM180B, ADAMTS12, ACTN1, ROR2, RASGRF2, BDKRB1, LYVE1, HIVEP3, MYL4, EHD2, COCH, RGS4, TAC1, MGP, NPR3, CALD1, S100A4, TRPV2, ZEB1, RSPH4A, SLC35A2, RP2, VSIG4, CDCA4, RAMP2, CYB5R1, P2RY14, MYO7A, TP53I3, FKBP10, SYNC, DGKH, IGSF3, SMAD9, SPI1, SPIRE1, SLC43A3, DRD1, KLF6, ADGRD1, LHFPL6, NLRC5, CD74, CLMP, GPR137B, CELF5, NLGN3, SOX10, KANK4, PROS1, CNTFR, SESN3, STAB2, KLHL4, TPH1, AGTR2, FHOD3, MST1R, CNN2, WWTR1, RNF182, SPARC, VCAN, DUSP5, ESR1, IL1R1, CFC1, DKK3, MTSS2, IRF5, RAB3C, TMTC4, RARRES2, PAK5, PHYHIPL, ZEB2, PCDHAC1, CAMKK1, RBP3, PPEF1, MYO1G, CALHM2, EMP2, PCDH12, MARCKS, LHFPL2, TESC, SEZ6L, PXDC1, GPR65, RCSD1, VILL, CPXM1, FBN1, PKD1, TPM2, FES, DCN, GALM, PRUNE2, CNP, NRP2, DAGLA, SDC2, FGA, DNASE2B, IL15, PDE4B, HOXA10, PLEKHA6, FABP5, SEC14L5, BAG2, LUM, BAIAP2L1, NFIA, DRAM1, FBXL22, USH2A, ANO8, ADAM33, PDZK1IP1, FZD4, SPNS2, SHROOM4, PARVA, MYO1F, DOCK8, KCTD12, IFT27, SGCD, CYBB, MALL, CLIC2, SIX2, CBLN2, RAC2, FKBP6, FAP, RHOJ, ADORA2B, CAPG, THY1, KCNJ8, ENGASE, ENPP6, CNTNAP1, TSPAN2, SYT1, P2RY6, RND1, LOX, ZNF469, SGO1, RHOQ, TNFRSF10B, RRH, HMGCLL1, THBS1, HLA-DMA, BTK, RPS16, BMP5, TMEM117, SEMA3D, GTF3C6, TIMP2, NRBP2, HOXB4, CD48, PLAC9, RGS18, SLITRK3, RASSF9, DPYSL4, CD81, FABP3, CD320, CH25H, GCM1, PBX3, COL3A1, FHL1, FAM13C, ACAP1, EFHC2, GEM, ANXA2, MTMR11, RASD1, BGLAP, RERG, FHOD1, SLC41A3, CDH5, PIGBOS1, RAB11FIP2, RHBG, DCBLD2, VTN, EFEMP1, DST, RNASEK, TGM2, EGR3, GJB2, SETBP1, GPR139, TGM4, CTTNBP2, SLC2A6, HIVEP2, IKZF1, HRH2, DPT, C1QC, SMIM14, CADM3, GMIP, SLC6A2, GRAMD2B, FERMT2, EDNRA, PCOLCE, ITGA8, KCNMB1, HTR7, TMEM37, TMEM200A, HSD11B2

Column: Table_2.xlsx-DEGs_in_WY_vs_WW-Unnamed_1
Genes (559): BRD2, ACTC1, OSTN, IGSF3, KCNK1, MUSTN1, PKP1, CDH1, RRH, TARP, CADM3, CAV2, GDF10, COL6A2, ADRB2, SCARA5, PGR, PDZRN3, SLC2A6, COL12A1, ACP5, PLEK2, KCNK3, NCS1, TIMP2, GLRX, GRHPR, ECM2, SLC24A3, ATP10D, ANGPTL5, GFRA4, SGCG, TMEM204, ZP1, GPR65, HTR7, FRMD6, CA4, CD83, NR2F1, TRHDE, SELENOM, ADAP2, CSF3R, TGFB3, IFITM5, RCSD1, PTPRZ1, PLEKHA6, EDAR, TGFB1, CACNA1D, PAK5, TAPBP, RAB3C, F8, HSPB7, KRT23, ALX4, ADAMTS19, HSD11B2, HOXB5, FERMT2, COXFA4L3, AQP1, EDA2R, PARVA, CERCAM, UTS2R, ADORA2B, GCM1, PDE1C, TMEM119, HOXA6, P2RY6, TSPAN1, CHGB, CAPG, DRAM1, FES, FNDC1, RAC2, ZNRF3, HOXA5, TRIM9, P2RY8, PKIB, RHOG, CACNA1C, CDH13, COL4A2, CD48, PDE4B, PTPRC, GAS2L1, CYBB, CACNA2D1, LMO1, NMNAT3, DPYSL4, FHL2, MYO1G, ADAMTS12, MAST3, GJA5, VWC2, HSPG2, CPZ, SLIT1, PDLIM5, VIT, SH3BGRL, GLT8D2, IRAG1, VWF, VCAN, SCARF2, LY86, PCP4, TENT5A, R3HDML, STMN3, TH, RGS4, KCNQ5, C7, PLEKHO1, TMTC4, TAGLN2, JPH3, IL13RA2, MGAT4D, COL1A2, STAB2, NR4A3, TLR4, OXCT1, HOXA9, SST, SLIT2, COL8A1, WIPF1, TGM4, CTSK, MSRB3, PEAK1, ANGPTL2, CCR2, MME, TSPAN31, CD1B, DPYSL3, POSTN, ARSJ, BAG2, CD36, CAV1, MAOA, SLC46A2, SOX10, VWA2, GLIPR2, RERG, DKK3, RGS5, DPT, CSRP1, HOXA10, FBXL22, SYNPO2, TRPV2, SLC8A1, LZTS3, SGCE, COL8A2, RARRES2, TPM1, KLHDC8B, TLR7, CALD1, ANXA1, CCN3, WWTR1, RELN, DNAJB5, CALHM2, PDLIM7, CTSS, FOXO6, NID1, DRD1, ARHGAP31, CNN1, ZEB1, ADAMTS1, RUNX1, S100A6, IL18R1, TMEM158, CCL19, NPL, FLNA, WFDC1, PRRX2, MYH11, LY96, SYNGR3, THRB, C1QC, LHFPL5, IL1R1, ITGA8, CD74, MGLL, GPX7, FBN1, S100A16, VIPR2, ADGRD1, CSF2RA, ZCCHC24, MEOX2, PALM2AKAP2, CCDC80, HOXB6, HOXB4, MYO1F, HEPHL1, KCNE3, PGM5, TUFT1, LINGO1, CAPN2, STC2, TRPC4, RASL11A, LOXL1, KLF6, ANTXR2, PLXNA4, CLIC2, MICAL1, SYNM, HOXA4, BGLAP, SHISA4, HAS2, AKR1B10, TP53I3, CRISPLD1, GALR1, ITGB2, SVOPL, F13A1, NCAM1, CDH20, KCNJ8, LY75, HLA-DMA, ARHGEF28, FTH1, SDC2, NCF4, ALDH1L2, ANK2, PXDC1, ELOVL3, NCKAP1L, ARX, RBP3, PDLIM3, CPXM1, PTPN6, SMTN, RAB7B, FKBP10, RHOQ, EDNRA, LRRC15, P2RX1, LUM, PLSCR5, P4HA3, KCNH2, TWF1, CLMP, GPR20, BOC, RARRES1, RGS14, PTH2R, LMNA, CDO1, AEBP1, POU2F3, PIK3R1, ASB2, FAP, CD44, PLEKHH2, CALHM5, KCNH5, SLC38A4, TAGLN, DDR2, GDA, PLPP4, HOXC9, PID1, OLFML3, IL2RG, ABCC9, BCL2A1, HS3ST1, C3orf52, NFATC1, VSTM2L, MAMDC2, FLI1, JCAD, HEG1, DYSF, NPTXR, ASS1, PIGBOS1, MBNL1, ADAM33, CAMK1D, C1S, LCAT, TNFRSF6B, CAVIN1, FGF12, OGN, SPOCK1, GNAQ, CNTN1, TFPI2, LOXL2, PLCXD1, IL33R, ATP1B3, STAB1, CYP19A1, HOXC8, ALOX5AP, CCNY, GMIP, GSN, ENPP3, MYL4, HOXA3, MEIS1, SLA, MGP, SGCB, RNASE6, LCP2, TNS1, KLF10, FABP5, FAM20A, CSF1, C12orf75, CYTH4, JMJD7, APOA1, SORBS1, CRISPLD2, SYBU, HIVEP3, KANK3, TREM2, COL4A1, PPIC, ADCY6, PROS1, CEBPB, COL6A1, ESM1, CD300LG, FRZB, HSPB1, DGKG, SULF1, ADAMTS2, SPNS2, COTL1, FHOD1, KCNMA1, TCIM, MLLT11, S100A4, FKBP1B, C3AR1, CORIN, DNASE2B, CDH19, CSGALNACT1, RGS2, MB, HCLS1, GRM4, CDHR1, TMEM200B, LOXL3, FBLN2, CCM2L, CNTFR, SYNC, ACTG2, KCTD15, LPP, EMP2, SEMA3C, PAPPA2, CCN4, IFI30, KIT, TNC, MST1, ZNF469, LHFPL2, CSRP2, DES, LMOD1, DGKH, ACTA1, KERA, FXYD6, COL5A1, RGS7BP, CAP2, FN1, RHOH, SELENBP1, F5, FHL1, MYL9, EXOC3L1, CDK6, CNN2, COL6A3, LGI3, NICOL1, KCNMB1, MATN3, KCNE2, CHRD, PRLHR, ELN, ATF3, LIMS2, ENTREP1, IGSF6, NSG2, GCH1, IKZF1, CLDN18, COL18A1, GPR34, MFAP5, GRIN2A, MEIS2, HEBP2, ACTN1, SLC38A1, RGS18, KDELR3, SLC6A6, RCAN1, COL3A1, CCR5, C1QB, NTRK2, PTPRQ, TINAGL1, NHSL2, MTHFD1L, CLSTN3, RHOJ, PDGFD, GSTA3, SLC16A12, SORCS2, MYOCD, LOX, CORO1C, AGTR1, PARVG, CDKN2C, RASD1, CREB3L1, TRPS1, SETBP1, FHL3, P2RY14, RASGRF2, COL5A2, NRBP2, GATA5, PODN, TMEM61, ANO8, EHD2, WDR1, GRN, ARPC1B, TENT5D, LYVE1, INPP5D, SPARC, LAMA4, IFI27L2, NACA, SPINK5, SLC9A9, ADIPOQ, TAMALIN, ANXA2, LHFPL6, RHOB, SPI1, MMP2, S100A10, VTN, KCNE4, C1QA, MT3, MBNL2, DCN, PTCHD1, TPM2, LCP1, THBS1, BMP5, NEURL1, TUB, ASPN, POGLUT3, MYO3A, SSPN, COL1A1, CORO6, RASSF2, NPTX1, PRSS35, TGM2, CFC1, HTRA1, MYLK, RNF182, IMPA2, PLOD2, ACTA2, GNAI1, TMEM268, PRUNE2

Column: Table_2.xlsx-DEGs_in_YW_vs_WW-Unnamed_1
Genes (474): FHL2, CALHM2, PID1, ZNF469, TXN, ADCY6, FAM20A, CPZ, CLIC4, VCAN, DPT, ANO8, CCDC80, TGFBI, COL6A2, CCN4, NMNAT3, TGM4, ACTC1, GNAI1, FAP, HSPG2, ENDOD1, KCNJ8, RHOB, IGSF3, ECM2, SELENOM, COL6A3, HAS2, PDLIM7, C1QB, SKAP1, COL12A1, HOXA6, ACTA1, DBNDD2, ZCCHC24, SLC38A2, PLEK2, CA4, GRM4, SELENBP1, CACNA1D, MBNL1, LZTS3, F5, MGAT4D, RAB26, SIX2, GLRX, WWTR1, PIK3R1, CHGA, TMEM61, SLC8A1, SLC4A4, SMOC1, ANGPTL5, LOXL1, ZEB1, CORIN, SLC24A3, DCN, LOX, EDAR, CTSK, CAV1, CLIC2, IFI27L2, HOXB4, GLIPR2, FTH1, P2RX1, FHL1, KCNE4, MAST3, CD1B, CSRP1, CXCL14, KCNE2, TPM4, MGP, DRD1, FERMT2, TIMP2, SYNC, CHRD, SYNM, THBS1, ABCC9, SDC2, RASD1, SGCG, CDK6, P4HA3, SEMA3C, COTL1, RASL11A, MATN3, VIT, JPH3, DRAM1, SLC46A2, KLF6, PGM5, KCNE3, TRPS1, SYNPO2, CAP2, ADAMTS1, KCNH2, ACTG2, HOXC9, GRIN3A, FNDC1, ACP5, RARRES2, TMEM200B, HSPB1, ENPP6, GPR65, ADIPOQ, PLPP4, CACNA1C, PTH2R, XPA, RUNX1, CORO6, POSTN, LHFPL2, HSPB7, RASGRF2, EHD2, SPOCK1, ANK2, SPARC, OLFML3, CCN3, CD44, PLCD3, DNASE2B, TAGLN2, SLC16A12, NTRK2, SLC38A1, TRPV2, NSG2, VIPR2, STMN3, PDLIM5, SLIT2, JCAD, SHISA3, EMP2, MMP2, CELF5, FHL3, PLA2G12A, ANXA1, ITGA8, GHR, PDGFD, SMTN, OXCT1, FRMD6, COL8A2, HLA-DMA, COL8A1, ELF3, AMY2A, ELN, PDLIM3, WFDC1, BMP5, HOXC8, CFC1, TUB, HOXB5, COL5A2, C3orf52, HOXA3, CDKN2C, POU2F3, KCNQ5, THRB, EGR1, LPP, COL4A1, TNS1, SGCB, PAPPA2, HEBP2, TFPI2, TENT5D, DNAJB5, C1QTNF5, COL4A2, MTHFD1L, MYL4, CNIH3, ASPN, GCH1, GDF10, TSKU, ARSJ, GAS2L1, RGS4, RERG, TNFRSF6B, SERPINB10, NLGN3, PROS1, KCNMB1, FN1, TGFB3, HEPHL1, PDZRN3, CDH20, S100A4, FBLN2, COL1A2, MYLK, IFITM5, LOXL2, DGKG, PTCHD1, MYH11, PLEKHO1, ATP10D, TRHDE, FXYD6, LAMA4, FBXL22, MYO5C, COL18A1, OIT3, VWA2, SLC6A6, COL6A1, TMEM268, POGLUT3, ADAMTS2, KRT23, KLF2, MEGF10, ANTXR2, ACTA2, LIMS2, TGFB1, HS3ST3A1, SSPN, SULF1, OSTN, PBX3, ADAM33, GPR20, RCAN1, FOXO6, KCNK1, NICOL1, GPX7, LMO1, SGCE, ADRB1, PEAK1, GPR34, FAM13C, MEP1A, IL33R, PARVA, EPHB3, TINAGL1, TPM1, NCS1, KLHDC8B, CDH13, CADM3, CDO1, ESM1, RHOQ, F8, MFAP5, GSN, IMPA2, PDE4B, VTN, SLITRK3, CCM2L, GPR139, NFATC1, S100A10, KLF10, DYSF, SLC38A4, ENPP3, DUSP8, ATOH8, ADAMTS12, TMEM119, TRIM9, NPTXR, TMTC4, LY86, CDC20B, ACTN2, CAPG, ACTN1, TUBA1C, MYL9, HOXA5, RGS2, FLNA, MYOCD, DKK3, IL18R1, EDNRA, AEBP1, HOXA4, CDH1, LGI3, TAGLN, DES, NR4A3, ADGRD1, S100A6, GJA5, LOXL3, SST, DDR2, NPL, NID1, HTRA1, MBNL2, TUFT1, MUSTN1, PRRX2, PDE10A, PALM2AKAP2, TENT5A, C1QA, TH, ALX4, CD36, TWF1, KDELR3, CERCAM, MAOA, SLIT1, TTLL7, ARHGEF28, FBN1, MEIS2, CEBPB, PRUNE2, DPYSL3, SOX10, TCIM, BAG2, ZBTB47, GLT8D2, PRSS35, CAVIN1, C1QC, DGKH, PTGER4, CRISPLD2, RGS7BP, FKBP1B, CHGB, STAB1, RAB3C, SETBP1, COL3A1, CTSS, COL1A1, NPTX1, KCNMA1, PLSCR5, C12orf75, PXDC1, CAPN2, SCARA5, BCL2A1, GRHPR, LINGO1, AGTR1, SPNS2, GATA5, KCNIP2, COL5A1, SYBU, GRIN2A, NEURL1, UTS2R, C3AR1, ADAMTS6, SORBS1, TRPC4, GNAQ, CALHM5, ATP1B3, RAB7B, PLCXD1, RNF182, PDE1C, HTR7, APOA1, SHISA4, TNC, KANK3, GJB2, AQP1, LY75, EXOC3L1, CAMK1D, HEG1, HSD11B2, C7, MAMDC2, CD300LG, BGLAP, LHFPL6, TPPP3, PLXNA4, LUM, ANXA2, LYVE1, ANGPTL2, GSC, PKIB, IRAG1, SORCS2, C1S, EDA2R, HOXB6, NRIP3, TP53I3, BRD2, ARHGAP31, GALR1, NRBP2, CORO1C, TF, ALDH1L2, TNFRSF10B, PGR, FGF12, MSRB3, CALD1, NR2F1, MEIS1, PTPRQ, STC2, ARX, TPM2, JMJD7, RNASE6, ASS1, IFI30, GDA, TMEM204, LMOD1, P2RY14, FABP5, ATF3, CDH19, CNN1, PLOD2, PODN, AKR1B10, CAMKK1, ZP1, RGS5

Column: Table_4.xlsx-S4c-Unnamed_1
Caption: response to hormone, steroid binding, response to endogenous stimulus and sterol transport (details in **Supplementary Table S4**)  The enriched GO terms and pathways of nonadditive genes and detailed information of the shared nonadditive genes enriched in key biological process  Click here for additional data file
Genes (10): CACNA1D, GNAQ, COL6A1, EGR1, CEBPB, MMP2, TGFB1, ADCY6, KIT, CACNA1C
